Gene lists read by software from the paper's tables and supplementary files (Rummagene). Names were converted to human gene symbols, whatever the organism studied; row order is not kept.

Genes (15): ABT1, ADAMTS15, BBC3, BTN1A1, BTN2A1, BTN3A3, DOK7, EHF, GAPDH, HMGN4, ISG20, KCNJ16, SLC16A12, YBX1, ZNF322
Column: ADVS-12-e14398-s001.docx-2-Gene_Symbol

Genes (89): A2M, A2ML1, ACTR3, ADAM10, AHCY, ANXA4, APMAP, ATIC, BLMH, CAPNS2, CAPRIN1, CCDC47, CCT3, CPA4, CTSA, CUL2, DDX21, DHX15, DHX9, DMKN, DSTN, EDARADD, EMC1, ERAP1, EXOC1, FARSA, FGA, FGB, FGG, FLG, FLNB, FXR1, GAPVD1, GDI1, GLRX, GSDMA, HAL, HARS1, HNRNPDL, ITGB1, KPNA3, KRT13, KRT23, KRT6B, LBR, LUC7L3, MCM2, MICAL2, MOGS, MSH2, MTIF2, NAP1L1, OLA1, PCBP3, PDIA3, PDIA4, PFKL, PHB1, PHB2, PITRM1, PKP1, PLBD1, PLOD1, POF1B, PRSS2, PRSS3, PSMB1, PSMB6, PSMD2, PTCD3, QSOX1, RPL11, RPS9, RTN4, RUVBL1, SEC62, SEPTIN9, SERPINB13, SLURP2, TF, TNPO2, TPM1, TUBB, UGT1A6, VPS35, YBX1, YOD1, YWHAZ, ZC3H15
Column: ADVS-12-e14398-s001.docx-7-TUBA1B

Paper: PMC12376648
